Source: Rummagene, which extracts columns of genes from supplementary tables. Genes are given as human symbols even where the study used another organism, and not in the table's order.

Genes (7): GRIPAP1, HDAC6, VCF2, NHS, AIFM1, PRICKLE3, RENBP
Column: 1415-4757-GMB-42-3-2018-0051.nxml--Gene_symbol
Caption: predict the functional changes in the 15 candidate variants and screened out eight variants (**Table 1**)  Eight point variants screened out in family members IV-3 and IV-4AIFM1FAM104BGRIPAP1HDAC6NHSPRICKLE3RENBP

Paper: PMC6905455
